Gene lists read by software from the paper's tables and supplementary files (Rummagene). Names were converted to human gene symbols, whatever the organism studied; row order is not kept.

Genes (5): PTEN, PTPA, PTPN1, PTPN6, PTPRC
Column: mmc1.docx-0-Phosphatase
Caption: Multimedia component 1

Paper: PMC8904371
